Gene lists read by software from the paper's tables and supplementary files (Rummagene). Names were converted to human gene symbols, whatever the organism studied; row order is not kept.

Genes (11): AJUBA CASP8 CDKN2A FAT1 FBXW7 HRAS KMT2D NOTCH1 NSD1 PIK3CA TP53
Column: PATH-267-155-s005.xlsx-Table_S2-Unnamed_3

Paper: PMC12438000
